Paper: PMC3005187
Gene lists read by software from the paper's tables and supplementary files (Rummagene). Names were converted to human gene symbols, whatever the organism studied; row order is not kept.

Column: v1.xml-Table_2-Genes
Genes (22): ANXA2 CCND1 CD83 CDC20 COL1A1 COL1A2 COL4A1 COL4A2 COL5A1 COL6A1 COL6A2 EGR1 GADD45A IGF2BP3 KRT18 LPL PRC1 RASAL1 SRC TIMP1 TUBB2B UGT3A2
